Gene lists read by software from the paper's tables and supplementary files (Rummagene). Names were converted to human gene symbols, whatever the organism studied; row order is not kept.

Genes (2160): A2ML1 AADACL2 AAMP AASS ABCC1 ABCD3 ABCF1 ABHD17B ABHD17C ABI1 ABITRAM ABLIM1 ABRACL ACAA2 ACAD8 ACAD9 ACADM ACAT2 ACER1 ACKR1 ACLY ACOT13 ACOX3 ACP7 ACRV1 ACSL1 ACTR10 ACTR6 ADA2 ADAM23 ADAMDEC1 ADAP1 ADH1B ADH7 ADIPOR1 ADIPOR2 ADIRF ADK ADRM1 AEN AFAP1L2 AFDN AFF4 AFTPH AGA AGPAT5 AGR3 AGTRAP AHCY AIF1 AIG1 AIM2 AIMP1 AIMP2 AK2 AKAP9 AKIRIN2 AKR1B15 AKR1C2 AKT1S1 ALDH1A1 ALDH7A1 ALDOA ALG14 ALG5 ALG8 ALOX5AP AMMECR1 AMPD3 ANK3 ANKRD22 ANKRD33B ANKRD50 ANKRD54 ANO10 ANO8 ANP32B ANXA1 ANXA3 AP1B1 AP1M2 AP1S3 AP3B1 AP3D1 AP4B1 AP5M1 APEX2 APIP APOBEC3A APOBEC3B APOD APOL2 APOL4 APPL1 APPL2 ARF3 ARHGAP32 ARHGEF26 ARID1A ARID4B ARID5B ARL11 ARL4A ARL6IP1 ARL8B ARL9 ARLN ARMH3 ARPC3 ARPC4 ARPC5 ARRB1 ARRDC1 ARRDC3 ARRDC4 ASAP3 ASNSD1 ASPRV1 ATF4 ATF6 ATG12 ATG13 ATG2A ATG3 ATG5 ATG9B ATL1 ATOSA ATP13A3 ATP13A4 ATP2C1 ATP5F1A ATP5F1B ATP5F1E ATP5MC2 ATP5MC3 ATP5MF-PTCD1 ATP5MG ATP5MJ ATP5MK ATP5PB ATP5PD ATP5PF ATP5PO ATP6AP2 ATP6V0C ATP6V0E1 ATP6V1A ATP6V1C2 ATP6V1D ATP6V1E1 ATP6V1F ATP6V1H ATXN7L1 AZI2 B2M B3GNT5 B9D1 BBIP1 BBLN BBS7 BCAP31 BCCIP BCL10 BCL2A1 BCL2L1 BCL2L13 BCL3 BDKRB2 BDNF BET1 BEX3 BICDL2 BIRC3 BLOC1S2 BLVRB BLZF1 BMPR1B BMPR2 BNIP1 BNIP3L BOLA3 BORA BORCS6 BPIFC BPNT1 BRCC3 BRD7 BRIX1 BRK1 BSDC1 BTBD10 BTBD16 BTBD3 BTC BTD BTF3 BTF3L4 BTN3A1 BTRC BUD31 BZW2 C10orf67 C11orf58 C12orf56 C14orf119 C15orf62 C17orf67 C19orf53 C1orf116 C1orf54 C3 C3orf70 C4orf33 C5orf46 C6orf132 C6orf15 C7orf57 C8orf76 C9orf85 CAB39L CACNB4 CACYBP CALM3 CALR CAMK2D CAMP CAMTA1 CAP1 CAPN1 CAPZA1 CAPZA2 CARD14 CARD18 CARD6 CARS1 CASP10 CASP14 CASP4 CASP5 CASP7 CASP8 CAST CBFB CBLL1 CBR4 CBX2 CBX3 CCAR1 CCDC14 CCDC142 CCDC146 CCDC167 CCDC186 CCDC25 CCDC43 CCDC51 CCDC69 CCDC85C CCDC9 CCDC9B CCL3 CCL4 CCL8 CCNC CCNF CCNG2 CCNH CCT2 CCT3 CCT5 CCT7 CCT8 CD2 CD274 CD2AP CD3G CD48 CD58 CD68 CD83 CD9 CDC123 CDC37 CDC42 CDC42SE1 CDC45 CDC50A CDC50B CDC6 CDH26 CDK1 CDK7 CDKN2B CDKN3 CDON CEACAM5 CEBPG CENPE CENPO CERS3 CES2 CES5A CETN2 CETN3 CFAP300 CFAP45 CFB CFH CHAC1 CHAC2 CHCHD1 CHCHD4 CHCHD5 CHCHD7 CHMP1B CHMP2A CHMP2B CHMP5 CHORDC1 CHRNA9 CHURC1-FNTB CIAO1 CIAO2A CIAO2B CIAPIN1 CITED2 CITED4 CKS2 CLDN12 CLDN17 CLDN7 CLDND1 CLEC2D CLEC3B CLEC5A CLINT1 CLIP1 CLK1 CMAS CMKLR2 CMPK1 CNBP CNEP1R1 CNFN CNGB1 CNIH1 CNNM4 CNOT1 CNOT11 CNOT6 CNST CNTNAP3 CNTNAP3B COA1 COA4 COA6 COG6 COL14A1 COL17A1 COL1A2 COL27A1 COMMD1 COMMD7 COMMD8 COPA COPB1 COPB2 COPS2 COPS3 COPS4 COPS5 COPS9 COPZ1 COQ10B COTL1 COX16 COX17 COX20 COX4I1 COX5A COX5B COX6A1 COX6B1 COX6C COX7A2 COX7B COX7C COX8A COXFA4 COXFA4L3 CPA4 CPEB4 CPPED1 CPT1C CRABP1 CREG1 CRIM1 CRIPT CRNKL1 CRNN CROT CSDE1 CSK CSNK1A1 CSNK2B CSRNP1 CST3 CST7 CSTA CTDSPL2 CTH CTNND1 CTNS CTSD CUL2 CWC15 CWC27 CXCL1 CXCL10 CXCL11 CXCL12 CXCL17 CXCR2 CYB561A3 CYB561D2 CYB5A CYBB CYBRD1 CYLD CYP27C1 CYP2E1 CYP4F2 CYP4F22 CYP4F8 DAAM1 DAD1 DAGLB DAP3 DAPL1 DAPP1 DARS1 DBI DCAF13 DCAF8 DCPH1 DCTN6 DCUN1D1 DCUN1D3 DDAH2 DDX18 DDX21 DDX39A DDX46 DDX5 DDX52 DDX54 DDX60L DECR1 DEDD2 DEFB1 DEFB4A DEMA1 DENR DEPDC1B DEPP1 DERL1 DERL2 DFFA DHRS1 DHRS9 DHX15 DHX30 DKC1 DLC1 DLD DLG3 DMKN DNAJA1 DNAJB1 DNAJB11 DNAJC15 DNAJC5 DNAJC7 DNAJC8 DNASE1L2 DNASE1L3 DNMT1 DNPEP DNTTIP2 DOCK8 DOCK9 DOP1B DPCD DPH3 DPM1 DRG1 DSC1 DSG1 DSTN DTD1 DTX3L DUOX1 DUOXA1 DUOXA2 DUSP11 DUSP14 DUSP18 DUSP2 DUSP22 DUSP3 DUSP5 DYNC1I2 DYNLL1 DYNLT1 DYNLT3 DYRK4 EBNA1BP2 EBP ECE2 EDARADD EDEM1 EDEM3 EDF1 EDNRB EEF1B2 EEF1E1 EEF1G EFCAB14 EGLN3 EGR1 EI24 EIF1 EIF1AX EIF2A EIF2B1 EIF2B3 EIF2S1 EIF2S2 EIF3A EIF3D EIF3E EIF3I EIF3J EIF3K EIF3M EIF4A3 EIF4E2 EIF4G2 EIF4G3 EIF4H EIF5B EIF6 ELF3 ELK3 ELL2 ELMO2 ELMOD2 ELOA ELOB ELOC ELOF1 ELOVL7 ELP5 ELP6 EMB EMC2 EMC3 EMC7 EMX2 ENDOU ENKUR ENSA ENTPD7 ENY2 EOLA2 EPB41L3 EPB41L5 EPGN EPHA4 EPN3 EPRS1 EPS8L1 ERBB3 ERCC1 ERGIC2 ERH ERLIN1 ERO1A ERV3-1 ESPL1 ESYT2 ESYT3 ETFA ETFDH ETV7 EVI5 EVL EXOC3 EXOSC3 EXOSC4 EYA2 F11R FAAH2 FADS6 FAIM FAM107A FAM110C FAM135A FAM156A FAM25A FAM32A FAM43A FAM43B FAM76A FAR1 FASTKD1 FAU FAXDC2 FBXO22 FBXO4 FBXO45 FBXO46 FBXO6 FBXW11 FCGR2A FCGR3A FCHO2 FCHSD1 FDFT1 FDPS FEM1C FETUB FFAR2 FGFR1OP2 FGGY FH FILIP1L FIRRM FKBP15 FKBP2 FKBP3 FKBP5 FKBP9 FKBPL FLRT3 FLVCR2 FMO2 FMOD FNBP1 FNTA FOSB FOSL1 FOXP1 FOXRED2 FPGT-TNNI3K FPR1 FPR3 FRG1 FRMD6 FRMD8 FRMPD1 FTSJ1 FTSJ3 FUNDC2 FUOM FURIN FUS FUT2 FUT5 FXN FXYD5 FXYD6-FXYD2 FYTTD1 G3BP1 G6PD GABARAPL2 GABPA GABRA4 GALE GART GAS7 GATB GBA1 GBA2 GBP2 GBP3 GBP4 GBP6 GCH1 GDA GDAP2 GDE1 GDI2 GEMIN2 GEMIN6 GFOD2 GGT5 GHITM GJA1 GJB2 GJB4 GJB6 GLA GLB1L3 GLO1 GLT8D2 GNG12 GNG5 GNL2 GNL3 GNLY GNPNAT1 GOLGA4 GOLGA7 GOLGA7B GON7 GPAT4 GPATCH4 GPCPD1 GPR107 GPR15LG GPR183 GPR68 GPR87 GPRC5C GPSM1 GPT2 GPX2 GRAMD1C GRHL1 GRHL3 GRPEL2 GSDMA GSDMC GSTA4 GSTK1 GSTM4 GSTP1 GSTZ1 GTF2A2 GTF2B GTF2E1 GTF2H1 GTF3C6 GTPBP10 GTPBP2 GTPBP4 GYG1 GYS1 GZMA H1-0 H1-1 H2AC6 H2AJ H2AX H2AZ1 H2BC11 H2BC18 H2BC5 H2BC9 H3-3B H4C16 HADHB HAPSTR1 HARS1 HARS2 HAS3 HAX1 HBA2 HCAR2 HCAR3 HCCS HDAC1 HDAC2 HDDC2 HEATR5A HELZ HEPHL1 HERC4 HIKESHI HILPDA HIP1R HJURP HM13 HMGB1 HMGCR HMGCS1 HMGN5 HMMR HMOX2 HNRNPA2B1 HNRNPDL HNRNPF HNRNPH2 HNRNPL HOXC10 HOXD11 HPGD HPGDS HPS5 HR HSBP1 HSD11B1 HSD17B4 HSDL2 HSP90AA1 HSP90B1 HSPA13 HSPA14 HSPA5 HSPA9 HSPBP1 HSPD1 HSPE1-MOB4 HTATIP2 HTR3A HUS1 HYLS1 HYPK IDH1 IDO1 IER2 IER3IP1 IER5 IFFO2 IFI16 IFI27L2 IFI44L IFIH1 IFIT3 IFITM10 IFITM3 IFRD1 IFT80 IGFBP3 IGFL1 IGFL2 IK IKBKE IL17A IL17F IL17RE IL19 IL1B IL1R2 IL1RN IL22RA2 IL23A IL34 IL36A IL36B IL36G IL36R IL36RN IL7R ILF2 IMMT INHBA INO80C INPP4B INSYN2A INTS13 IPPK IRAK1 IRF2BPL ISG20 ISLR ITGAE ITGAM ITPKC ITPRID1 JAM3 JMJD1C JMJD7 JMJD7-PLA2G4B JMY JPT1 JUNB KARS1 KATNA1 KATNB1 KATNBL1 KBTBD2 KCNK1 KCNK6 KCNMB4 KCTD10 KCTD11 KCTD12 KCTD4 KCTD5 KCTD9 KGD4 KIAA0513 KIAA0753 KIAA0930 KIAA1217 KIF1B KIF20B KIFC3 KIT KLB KLHL18 KLK1 KLK11 KLK12 KLK6 KLK9 KLRB1 KMT2C KNOP1 KNSTRN KPRP KRABD5 KRT10 KRT37 KRT6C KRT7 KRT73 KRT75 KRT77 KRT78 KRT79 KRT80 KRTDAP KYAT3 LACTB2 LAIR2 LAMTOR2 LAMTOR3 LAMTOR4 LAMTOR5 LARP1 LARP7 LAS1L LCE1B LCE1F LCE2A LCE2D LCE3A LCE3C LCE3D LCE3E LCE5A LCE6A LDHA LEO1 LGI4 LGMN LIMS1 LINS1 LIPH LIPM LITAF LLPH LMAN1 LMAN2L LMCD1 LMNB2 LMO7 LNX1 LPAR6 LPCAT2 LPIN3 LPXN LRATD1 LRG1 LRP10 LRPPRC LRR1 LRRC20 LRRC49 LRRC61 LRRC8A LSAMP LSG1 LSM1 LSM12 LSP1 LTB4R LTBR LTF LY6D LY6G6C LYAR LYNX1 LYPD2 LYPD3 LYPD5 LYPD6B LYPLAL1 LYRM1 LYRM2 LYRM7 LYSET LYSMD3 LYST MACROH2A1 MAGED1 MAGI1 MAGOH MAGOHB MAMDC2 MANSC1 MAP1LC3A MAP2 MAP2K3 MAP3K9 MAPK6 MAPK8 MAPRE1 MARCHF5 MARCHF7 MAST4 MASTL MATR3 MB21D2 MCEE MCF2L MCFD2 MCUR1 MDH1 MEAF6 MED10 MED18 MED20 MED21 MED28 MED31 MED4 MED6 MED9 MELK MEMO1 MESD METAP1 METAP2 METTL1 METTL2B METTL4 METTL8 MFAP1 MFAP4 MFHAS1 MFN1 MFSD11 MFSD2B MFSD6 MGST1 MIA MIA2 MICOS10 MIEN1 MIER1 MIF MIS12 MITD1 MITF MIX23 MKKS MMADHC MMP2 MNMIP1 MOB4 MORC3 MORF4L2 MORN2 MOSPD1 MOSPD2 MPC1 MPDU1 MPHOSPH10 MPRIP MPZL3 MREG MROH6 MRPL1 MRPL14 MRPL17 MRPL20 MRPL21 MRPL22 MRPL27 MRPL30 MRPL32 MRPL33 MRPL35 MRPL36 MRPL39 MRPL46 MRPL47 MRPL50 MRPL51 MRPL52 MRPS10 MRPS11 MRPS12 MRPS16 MRPS18C MRPS21 MRPS22 MRPS23 MRPS25 MRPS28 MRPS33 MRPS35 MRPS6 MRRF MRS2 MSH3 MSL3 MSMO1 MTF1 MTLN MTO1 MTREX MUCL1 MX2 MXD1 MYCBP MYH9 MYL12A MYL12B MYL5 MYL6 MYO10 MYO1E MYO6 MYZAP MZT2B N4BP1 NAA10 NAA20 NAA38 NAA50 NAALADL2 NABP1 NACA NADSYN1 NAE1 NAGK NAPA NAPG NARF NARS1 NASP NCBP1 NCCRP1 NCF2 NCOA4 NCOA7 NDC80 NDFIP2 NDP NDRG4 NDST1 NDUFA1 NDUFA12 NDUFA13 NDUFA2 NDUFA6 NDUFA7 NDUFA8 NDUFA9 NDUFAB1 NDUFAF2 NDUFAF4 NDUFAF5 NDUFB1 NDUFB2 NDUFB3 NDUFB4 NDUFB6 NDUFB9 NDUFC1 NDUFC2-KCTD14 NDUFS4 NDUFS5 NDUFS6 NDUFV2 NDUFV3 NEDD8-MDP1 NEDD9 NEMF NEU2 NEUROD1 NFE2 NFIX NHP2 NIFK NINJ1 NIP7 NIPA2 NISCH NIT2 NKG7 NLRP10 NMD3 NME2 NOAZFP NOP10 NOP16 NOP56 NOP58 NPAP1 NPEPPS NPM1 NPR2 NR1D1 NR1I3 NR2F6 NRBF2 NRN1 NSA2 NSDHL NSF NSG1 NSRP1 NT5C3A NT5DC1 NTHL1 NTM NUBP1 NUCB2 NUDT2 NUDT5 NUFIP2 NUP88 OAS2 OAS3 OCLN ODF2L ODR4 OGA OLA1 OLFML3 ORAI1 ORC4 OSBPL1A OSER1 OST4 OSTC OSTF1 OTUB1 OVOL1 OXCT1 OXNAD1 P2RY11 PA2G4 PABPC1 PACC1 PADI1 PAEP PAIP2 PAK1IP1 PANK1 PAPLN PAQR5 PAQR7 PARP12 PARP9 PARPBP PATJ PBDC1 PCBP1 PCDH1 PCGF1 PCID2 PCM1 PCMTD2 PCNX3 PCYOX1 PCYT1A PDCD10 PDCD5 PDCD6 PDCL PDCL3 PDGFRA PDGFRB PDHA1 PDHB PDIA3 PDIA4 PDZD11 PELO PET100 PEX11A PEX2 PFKFB2 PGAM2 PGAP2 PGLYRP4 PGM2 PGRMC1 PHACTR4 PHETA1 PHTF2 PHYHD1 PHYHIP PI4K2A PIGA PIGH PIGK PIGN PIGO PIGV PIK3C2A PIK3C3 PIK3R2 PINX1 PIP5K1A PIR PITHD1 PITPNB PKD1 PLA2G2F PLA2G4D PLA2G4E PLA2G7 PLAUR PLCD1 PLCD3 PLCG1 PLD2 PLEK PLEKHA2 PLEKHB2 PLEKHG1 PLGRKT PLIN5 PLP1 PLPP3 PLPP5 PLRG1 PLS3 PML PMM2 PMVK PNLIPRP3 PNP PNPLA1 PNPLA8 PNPO PNPT1 PNRC2 PODNL1 POLR1B POLR1H POLR2F POLR2H POLR2L POLR3B POMP PON1 PPARD PPDPF PPFIBP2 PPIA PPIG PPIL1 PPL PPM1A PPM1M PPP1CB PPP1R12C PPP1R3B PPP1R7 PPP2CA PPP2R2C PPP2R5C PPP6C PPP6R1 PPT2 PRCP PRDM1 PRDX5 PRDX6 PRELID1 PRELID3B PRELP PRICKLE4 PRKCH PRKRIP1 PROCR PROM2 PRORP PRP4K PRPF18 PRPF38A PRPF40A PRR14L PRR9 PRRC1 PRRC2C PRRG4 PRSS22 PRSS27 PRSS53 PRSS8 PSCA PSENEN PSG2 PSG4 PSG7 PSMA1 PSMA2 PSMA4 PSMA6 PSMB1 PSMB10 PSMB2 PSMB4 PSMB7 PSMC1 PSMC2 PSMC3 PSMC5 PSMC6 PSMD1 PSMD10 PSMD12 PSMD13 PSMD14 PSMD2 PSMD3 PSMD6 PSMD7 PSMD8 PSME1 PSME3IP1 PSORS1C2 PTAFR PTCD3 PTER PTGES3 PTPN2 PTPN22 PTPRB PTRH2 PTS PUDP PUS3 PUSL1 PYDC1 PYGL QPCT R3HCC1L RAB10 RAB18 RAB24 RAB27B RAB30 RAB33B RAB35 RAB3IP RAB4A RAB5A RAB7A RAB9A RABGEF1 RABIF RABL3 RAC2 RAD23B RAET1G RAET1L RALBP1 RALGAPA2 RAMAC RANBP10 RAP2C RARS1 RASA4 RASAL1 RASSF1 RASSF5 RBBP6 RBIS RBM25 RBM3 RBM39 RBM4 RBM41 RBM45 RBM4B RBM8A RBPJ RBX1 RCBTB2 RCC1 RCN3 RCOR1 RDH11 RDH12 REEP4 REEP5 RELCH RESF1 RFX3 RGMB RGS10 RGS2 RHEX RHOA RIDA RIN1 RINT1 RIOK2 RIOX2 RIPK4 RLIG1 RLN2 RMDN1 RNASE7 RND1 RND3 RNF11 RNF111 RNF139 RNF149 RNF181 RNF2 RNF222 RNF223 RNF31 ROMO1 RPA1 RPE RPF1 RPF2 RPGR RPIA RPL10 RPL11 RPL13 RPL14 RPL15 RPL17 RPL19 RPL21 RPL22 RPL22L1 RPL23 RPL23A RPL26 RPL27 RPL27A RPL34 RPL35A RPL36 RPL36A-HNRNPH2 RPL36AL RPL37 RPL37A RPL41 RPL6 RPL7 RPL7A RPL7L1 RPLP0 RPN1 RPN2 RPP14 RPP40 RPRD1A RPS10-NUDT3 RPS12 RPS14 RPS15 RPS15A RPS19 RPS21 RPS23 RPS24 RPS27A RPS28 RPS29 RPS4X RPS5 RPS6KA4 RPS7 RPS8 RPTN RPUSD3 RRAGA RRM1 RRP15 RSAD2 RSRC2 RTCB RTN4 RTP4 RTRAF RUFY1 RWDD4 S100A11 S100A16 S100A2 S100A7A SACK1A SACK1E SACK1G SAMD15 SAMD9 SAMHD1 SAMSN1 SAP18 SAP30BP SAPCD1 SARNP SASS6 SBDS SBNO2 SBSN SC5D SCAMP1 SCEL SCFD1 SCLT1 SCLY SCNN1D SDC2 SDCBP2 SDF2 SDHAF2 SDHAF3 SDHB SDHC SDHD SDR16C5 SDR42E1 SDR9C7 SEC11C SEC14L1 SEC14L2 SEC22B SEC23B SEC31B SEC61B SEC61G SECISBP2L SEL1L SELENOF SELENOK SELENOM SELENOS SEPTIN7 SERBP1 SERINC3 SERP1 SERPINA1 SERPINA3 SERPINA9 SERPINB2 SERPINB5 SERPINB6 SERTAD1 SESN2 SET SETD2 SETD3 SF3B3 SF3B5 SF3B6 SFN SFXN4 SGK2 SGSM3 SH2D4A SH3BGRL2 SH3BP5L SH3KBP1 SHC1 SHC4 SHLD1 SHOC1 SHPK SIAH1 SIRAL1 SKA2 SKIC8 SKP1 SLA SLAMF7 SLC10A6 SLC16A10 SLC16A6 SLC19A3 SLC1A5 SLC24A3 SLC25A12 SLC25A17 SLC25A25 SLC25A44 SLC25A5 SLC26A9 SLC27A4 SLC28A3 SLC30A6 SLC31A2 SLC35A4 SLC35B2 SLC35D4 SLC35E1 SLC37A2 SLC38A1 SLC39A11 SLC39A7 SLC3A2 SLC41A1 SLC4A11 SLC50A1 SLC71A1 SLC71A2 SLC7A5 SLC7A8 SLIRP SLMAP SLTM SMAP1 SMARCAD1 SMDT1 SMIM12 SMIM14 SMIM26 SMIM5 SMPD1 SMPD3 SNAP29 SNCG SNRNP35 SNRPB2 SNRPD2 SNRPD3 SNRPE SNRPF SNRPG SNU13 SNX13 SNX18 SNX20 SNX24 SNX3 SNX6 SNX9 SOWAHC SOX11 SOX6 SOX7 SP1 SPA17 SPATA24 SPATA6L SPCS1 SPCS2 SPHK1 SPINK6 SPINK7 SPINT1 SPINT2 SPIRE1 SPNS2 SPOUT1 SPP1 SPPL2B SPRR2A SPRR2B SPRR2D SPRR2E SPRR2F SPRR2G SPRR3 SPRR4 SPRTN SPRYD4 SPRYD7 SPSB1 SPTBN5 SPTLC1 SPTLC3 SPTSSA SPTSSB SPTY2D1 SRD5A3 SREK1 SREK1IP1 SRP14 SRP19 SRP54 SRP68 SRP72 SRP9 SRPK1 SRPRB SRSF3 SRSF6 SRSF7 SRSF9 SRXN1 SS18 SS18L2 SSBP1 SSNA1 SSR3 SSR4 SSU72 ST6GALNAC1 STAG2 STAM STAM2 STARD4 STAU2 STEAP1B STEAP3 STK38L STMP1 STN1 STPG1 STPG4 STT3B STX12 STX19 STX3 STX5 STXBP3 STXBP6 STYXL1 SUCLA2 SUCLG1 SUGT1 SUMO2 SUMO3 SUPT3H SUPT6H SURF4 SUSD6 SWI5 SYPL1 SYT8 SYTL1 TAB1 TAF12 TAF13 TAF15 TAF1D TAF9 TAGLN3 TALDO1 TANGO6 TANK TAOK1 TARS1 TBC1D23 TBCA TBXAS1 TC2N TCAF2 TCEAL8 TCP1 TCP11L2 TCTN2 TDG TDP2 TEC TEFM TET2 TEX2 TF TFB2M TFG TFPI TGDS TGFBR1 TGM5 TGM6 THAP9 THEM5 THEM6 THOC7 THSD4 TIAM1 TIMCC TIMM10 TIMM13 TIMM50 TIMM8A TIMM8B TIMMDC1 TINF2 TIPIN TIPRL TM4SF19 TM9SF3 TMA7 TMBIM4 TMC5 TMCO1 TMED2 TMED3 TMEM125 TMEM126A TMEM126B TMEM141 TMEM14A TMEM154 TMEM167A TMEM171 TMEM182 TMEM208 TMEM33 TMEM38B TMEM41A TMEM45B TMEM50A TMEM59 TMEM60 TMEM65 TMEM69 TMEM79 TMEM86A TMPRSS11F TMPRSS13 TMSB10 TMX1 TNFAIP2 TNFAIP8 TNIP1 TNNT1 TNPO1 TNS1 TNS4 TOLLIP TOM1 TOM1L1 TOMM22 TOMM34 TOMM5 TOP1 TOR1AIP1 TOX4 TPD52L2 TPM2 TPM3 TPM4 TPMT TPPP TPRG1 TPRKB TPST2 TPT1 TPX2 TRA2B TRAF3IP2 TRAM1 TRAPPC13 TRAPPC2L TRAPPC6B TREM1 TREX2 TRIAP1 TRIM13 TRIM21 TRIM25 TRIM38 TRIM69 TRMT10A TRMT10C TRMT112 TRMT13 TRPM7 TRPS1 TRPT1 TRPV3 TRUB1 TSC22D2 TSFM TSLIG1 TSN TSPAN17 TSPAN31 TSPO TTC1 TTC21B TTC22 TTC38 TTC39B TTC9 TTPAL TUBB2A TUG1 TUT7 TWF1 TXN TXNDC17 TXNDC5 TXNL1 TXNL4B TXNRD1 TYRO3 TYSND1 UACA UBA52 UBA6 UBALD2 UBAP1 UBB UBC UBE2A UBE2D3 UBE2E1 UBE2E2 UBE2G1 UBE2G2 UBE2H UBE2J2 UBE2K UBE2L3 UBE2M UBE2T UBE2V1 UBE2V2 UBL3 UBL5 UBLCP1 UBR4 UEVLD UFC1 UFD1 UFL1 UFM1 UGP2 UGT1A7 UGT1A8 UGT3A2 UMPS UPF2 UPF3B UQCR10 UQCR11 UQCRB UQCRFS1 UQCRH UQCRQ USO1 USP15 USP16 USP2 USP3 USP38 USP8 UTP11 UTP14A UTP15 UTP3 UTP4 UTP6 UXS1 VAMP3 VAMP8 VAPA VBP1 VCF2 VCP VDAC1 VDAC2 VDAC3 VGLL3 VMP1 VN1R2 VPS25 VPS26A VPS37B VPS4B VSIG10L VSNL1 VTA1 VTI1A VWA3A VWF WAC WASHC3 WASL WBP1L WDR12 WDR20 WDR26 WDR33 WDR45 WDR53 WDR55 WFDC12 WFDC5 WHR1 WNT7B WRAP73 WTAP WWTR1 XAF1 XDH XG XKRX XPO7 YAF2 YIF1B YIPF1 YKT6 YOD1 YPEL5 YWHAB YWHAE YWHAZ ZBTB7C ZBTB8B ZC3H13 ZC3H15 ZCCHC10 ZCCHC17 ZCCHC9 ZDHHC13 ZDHHC21 ZDHHC6 ZFAND2A ZFAND6 ZFP36 ZMPSTE24 ZNF101 ZNF133 ZNF141 ZNF185 ZNF217 ZNF24 ZNF260 ZNF267 ZNF320 ZNF33A ZNF410 ZNF426 ZNF473 ZNF514 ZNF547 ZNF561 ZNF562 ZNF589 ZNF598 ZNF607 ZNF662 ZNF677 ZNF703 ZNF763 ZNF770 ZNF790 ZNF800 ZNF813 ZNF880 ZNHIT3 ZSCAN31 ZSWIM4 ZWILCH
Column: srep22745-s6.xls-f-Table_S5_DAVID_analysis_results_with_the_unique_genes_from_comparisons_of_our_data_SG_with_Mitsui_et_al_micro_array_study_microdissection_epidermis
Caption: Supplementary dataset 5

Genes (8): CNTNAP3B DIO2 GDA HOXB7 KLK6 RRM2 SPRR2A SPRR2G
Column: srep22745-s3.xls-a-Unnamed_3
Caption: Supplementary dataset 2

Genes (22): CNTNAP3B CXCL10 DEFB4A DIO2 GDA HOXB7 IFI27 KLK6 KRT6A LCE3E LCN2 LRP11 OASL RAET1G RRM2 S100A12 S100A7 SERPINB4 SPRR2A SPRR2B SPRR2D SPRR2G
Column: srep22745-s3.xls-a-Unnamed_4
Caption: Supplementary dataset 2

Genes (757): A2ML1 AAGAB AASS ABCA12 ABCC1 ABCD3 ABHD17C ABHD6 ABLIM1 ACAD8 ACOT7 ACP5 ACP7 ACSL1 ACTR3 ACY1 ADAM23 ADAMDEC1 ADAP1 ADAP2 ADGRG1 ADIPOR2 AFAP1L2 AFDN AFTPH AIF1 AIG1 AKR1B10 ALDH1A3 ALOXE3 AMMECR1 AMPD3 ANGPTL4 ANK3 ANKRD13C ANXA3 ANXA7 ANXA9 AP2S1 AP4B1 APIP APOBEC3A APOL1 APOL2 APOL4 APOL6 ARAP2 ARG2 ARHGAP32 ARHGEF18 ARID5B ARL11 ARRDC1 ASL ASPM ATG4A ATG9B ATOSA ATP11B ATP12A ATP13A4 ATP1B1 ATP2C1 ATP6V1B2 ATP6V1C2 AURKC BCKDHA BCKDK BCL2L1 BCO2 BDH1 BDNF BTBD3 BTF3 C17orf67 C1orf54 C3orf70 C4orf46 C6orf132 C7orf57 CALML3 CAMP CAP2 CAPN1 CARD14 CARD18 CARD6 CARHSP1 CASP10 CASP14 CASP8 CBR3 CCDC18 CCDC60 CCDC69 CCDC85C CCDC9 CCL20 CCL8 CCNE1 CCR7 CD14 CD274 CD2BP2 CD36 CD47 CD68 CDC45 CDH26 CDH3 CDK2AP1 CDK5RAP1 CDKN3 CEACAM5 CEACAM6 CEBPG CENPN CERS3 CFLAR CHAC1 CHI3L1 CHI3L2 CHRNA9 CHURC1-FNTB CIAPIN1 CKAP2L CLCA2 CLCN3 CLDN7 CLEC7A CMKLR2 CNDP2 CNFN CNGB1 CNN3 CNNM4 CPEB4 CPT1C CREBZF CREG1 CRISP3 CROT CSNK1A1 CSTA CTNND1 CTNS CTPS1 CTSA CTSB CTSC CTSD CTSL CUL2 CWH43 CXCL1 CXCL11 CXCL13 CXCL8 CXCL9 CXCR1 CXCR2 CXCR6 CYB5R2 CYP4F2 CYP4F22 CYP4F8 CYRIB DCTN5 DCUN1D3 DDIAS DDX21 DDX3Y DENND2D DERL1 DHCR7 DHRS4 DHRS4L2 DHRS9 DIO2 DLGAP5 DNAJB11 DNAJC5 DNASE1L2 DNASE1L3 DNPEP DOCK8 DOCK9 DOP1B DSC2 DTX3L DUOXA1 DUSP18 DYNLL1 E2F6 EHF EIF2B1 EIF4E EIF4G3 EIF6 ELF3 ELF5 ENKUR EPB41L3 EPB41L5 EPG5 EPHX3 EPN3 EPOP EPS8L1 ERCC1 ERO1A ESPL1 ESYT3 EXOC3 EYA2 F12 FABP5 FAM110C FAM217B FAM43A FAM43B FAXDC2 FBXO45 FBXO6 FBXW11 FCGR3A FCHO2 FCHSD1 FECH FEN1 FFAR2 FIRRM FKBP15 FKBP9 FLVCR2 FMO2 FOSL1 FOSL2 FRMPD1 FURIN FXN FXYD5 G6PD GABPA GABRA4 GALE GALNT6 GART GBA1 GBA2 GBP6 GDA GDPD3 GFM1 GGH GJB2 GJB6 GK GLB1L3 GLUL GM2A GNPNAT1 GOLGA4 GPR137B GPR15LG GPR68 GPSM1 GPX2 GPX3 GRB2 GRHL1 GTPBP2 GULP1 H1-1 H2AX H2BC11 H2BC18 H4C16 HAL HARBI1 HAS3 HCAR3 HELZ2 HENMT1 HEPHL1 HERC6 HHLA2 HK2 HMGCR HMGN5 HMMR HMOX1 HMOX2 HNRNPA3 HNRNPL HOMER2 HOXB7 HPSE HSD17B2 HSPA4L HSPA5 HTATIP2 HTR3A HYAL4 HYOU1 ID1 IDO1 IFI27 IFI44 IFI44L IFI6 IFIH1 IFIT2 IFIT3 IFIT5 IFITM10 IFNG IFRD1 IGFBP3 IL19 IL1RN IL22RA2 IL26 IL36G IL36RN IL4R ILRUN INA INTS13 IPPK IRF7 ISG15 ITGAM ITPRID1 IVL JMJD7 JMJD7-PLA2G4B JMY JPT1 KATNB1 KCNJ15 KCTD4 KIAA0513 KIAA1217 KIF20B KLHL21 KLK10 KLK13 KLK6 KLK8 KLK9 KNSTRN KRT6B KRT6C KRT7 KRT73 KRT79 KRTDAP LAIR2 LAMP3 LARP1 LCE3E LCN2 LMO7 LPXN LRATD1 LRG1 LRP10 LRRC20 LRRC61 LRRC8B LRTOMT LTF LYN LYPD5 LZTR1 MANF MANSC1 MAP1LC3B MAPK14 MAPK3 MAPK6 MARCHF5 MCL1 ME1 MEAK7 MECOM MFHAS1 MFSD2B MFSD8 MID1 MIEN1 MINK1 MINPP1 MIS18BP1 MKNK1 MMP1 MMP12 MNMIP1 MPHOSPH10 MPHOSPH6 MPI MPZL2 MPZL3 MRPL42 MRS2 MSH3 MSTO1 MTFR2 MTMR6 MTO1 MUCL1 MX1 MX2 MXD1 MYDGF MYL12B MYO5A MYZAP NABP1 NADSYN1 NAMPT NASP NAV3 NCCRP1 NCF2 NDC80 NDP NDRG4 NDUFC2 NDUFS7 NES NFKBIZ NIPA2 NIPAL2 NLRX1 NOD2 NOP56 NPR2 NPR3 NRBF2 NRG4 NSF NT5C3A NUDT4 OAS1 OAS2 OAS3 OASL OCLN OLFM1 OTUB2 P2RY11 P4HB PACC1 PADI1 PAEP PAFAH1B1 PARP14 PARP9 PCCB PCDH1 PCID2 PCP4L1 PDIA3 PDIA6 PEDS1-UBE2V1 PGAM2 PGAP2 PGK1 PGLYRP4 PGM2 PHACTR4 PI4K2A PLA2G2F PLA2G4D PLA2G4E PLAGL2 PLAT PLAUR PLCD1 PLCG1 PLCG2 PLD2 PLEK PLIN5 PLK2 PLS1 PML PNO1 PNP PNPLA1 POLB POLE2 POLR3G PON2 PPARD PPIF PPIL1 PPP1CB PPP1R21 PPP2CA PPP2R1B PPP2R2A PPT2 PRDM1 PRELID3B PRORP PRPF40A PRR11 PRR9 PRRC2C PRSS22 PRSS27 PRSS53 PSG2 PSMA4 PSMA6 PSMB10 PSMB5 PSMC5 PSMD1 PSMD2 PSMD3 PTAFR PTPN22 PTPRB PTPRE PUSL1 PWWP2A PYGL QSOX1 R3HCC1L RAB29 RAB31 RAB6A RABIF RASA4 RASAL1 RASSF1 RASSF5 RBBP6 RBM25 RBM47 RBM8A RCBTB2 REEP4 RGS1 RGS14 RHCG RHEX RIOX2 RMND5A RND1 RNF139 RNF222 RNF223 RNF31 RPIA RPS4Y1 RPS6KA4 RPTN RRM2 RSAD2 S100A2 S100A7A S100A9 SAA1 SACK1A SACK1D SAMD9 SCD SCNN1D SCNN1G SCO2 SCYL2 SDR9C7 SEC14L1 SEC23B SEC61A1 SEMA4B SERPINA1 SERPINA3 SERPINA9 SERPINB13 SERPINB3 SERPINB4 SERPINB9 SESN2 SETD9 SF3B3 SFI1 SFXN5 SGK2 SGO1 SH2D4A SH3BGRL2 SH3KBP1 SHOC1 SIPA1L2 SLAMF7 SLC16A6 SLC25A37 SLC25A44 SLC26A9 SLC27A4 SLC28A3 SLC38A1 SLC4A11 SLC5A1 SLC6A14 SLC7A11 SLC7A5 SMIM13 SMOX SMPD1 SMPD3 SNX13 SNX20 SNX29 SOD2 SOX7 SPACA4 SPAG17 SPATA6L SPHK1 SPINK6 SPNS2 SPP1 SPRR2A SPRR2B SPRR2G SPRR4 SPTLC2 SRP68 SRXN1 SS18 SSX1 ST6GALNAC1 STARD10 STAT1 STAT2 STAT3 STEAP1B STEAP3 STEAP4 STN1 STPG1 STS STX4 STXBP6 SUCO SUPT7L SYK TAGLN3 TANGO6 TC2N TCEAL9 TDP2 TEX2 TGFA TGM1 TGM3 THAP9 TIAM1 TM4SF1 TM7SF2 TMC5 TMED5 TMEM125 TMEM165 TMEM171 TMEM185A TMEM33 TMEM86A TMPRSS11D TMPRSS13 TMSB4Y TMT1A TMTC3 TNFRSF21 TNFSF10 TNPO1 TPST2 TPT1 TPX2 TRAF3IP2 TRAM1 TREM1 TREX2 TRIM21 TRIM22 TRIM38 TRIM5 TRIM69 TROAP TRPV3 TSLP TTC39A TTK TWF1 TXNRD1 TYMP UACA UBA6 UBE2D3 UBE2F UBE2G1 UBE2H UBE2L6 UBE2M UGCG UGP2 UGT1A8 UNC93A UPP1 USP18 USP2 USP38 USP6NL UTY VASN VDAC1 VEGFA VMA21 VN1R2 VSIG10L VSNL1 VTI1A VWA3A VWF WARS1 WASL WDFY2 WDR45 WDR53 WFDC12 WNT5A WWTR1 XAF1 XDH XKRX YIF1B YIPF2 YWHAZ ZC3H13 ZDHHC1 ZDHHC21 ZFAND6 ZMAT2 ZNF426 ZNF589 ZNF607 ZNF800 ZSCAN31 ZSCAN5A ZWILCH
Column: srep22745-s3.xls-c-Unnamed_3
Caption: Supplementary dataset 2

Genes (1367): A2ML1 AAGAB AARS1 AASS ABCA12 ABCC1 ABCD3 ABHD17C ABHD6 ABLIM1 ACACA ACAD8 ACE2 ACOT13 ACOT7 ACOX3 ACP3 ACP5 ACP7 ACRV1 ACSL1 ACTR3 ACY1 ADAM23 ADAM9 ADAMDEC1 ADAP1 ADAP2 ADCK1 ADGRF1 ADGRG1 ADGRL2 ADH7 ADIPOR1 ADIPOR2 AFAP1L2 AFDN AFG1L AFTPH AGPAT4 AGTRAP AHI1 AIF1 AIG1 AIM2 AK1 AKAP13 AKR1B10 AKR1B15 ALDH1A3 ALOX12B ALOX15B ALOXE3 ALPK1 AMMECR1 AMOTL1 AMPD3 ANGPT2 ANGPTL4 ANK3 ANKRD13C ANXA3 ANXA7 ANXA9 AOPEP AP1S3 AP2S1 AP4B1 APIP APOBEC3A APOBEC3B APOL1 APOL2 APOL4 APOL6 APPL2 ARAP2 ARG1 ARG2 ARHGAP23 ARHGAP29 ARHGAP32 ARHGAP40 ARHGEF18 ARID5B ARL11 ARRDC1 ARSF ASL ASPG ASPM ASTN2 ATG4A ATG7 ATG9B ATOSA ATP10B ATP11B ATP12A ATP13A4 ATP1B1 ATP2C1 ATP6V1B2 ATP6V1C2 ATP6V1H ATR AURKC B3GNT5 B4GALNT3 B9D1 BAK1 BAZ2B BCKDHA BCKDK BCL2A1 BCL2L1 BCL2L2-PABPN1 BCO2 BDH1 BDKRB2 BDNF BLZF1 BMPER BORA BPIFC BRCA1 BRMS1L BTBD3 BTF3 C10orf90 C12orf56 C17orf67 C1QC C1orf54 C3orf70 C4orf33 C4orf46 C6orf132 C6orf15 C7orf57 C8orf74 C9 CA6 CACNB4 CALML3 CALN1 CAMK2G CAMP CAP2 CAPN1 CARD14 CARD18 CARD6 CARHSP1 CASP1 CASP10 CASP14 CASP5 CASP8 CBR3 CCAR1 CCDC18 CCDC30 CCDC60 CCDC69 CCDC85C CCDC9 CCL20 CCL3 CCL4 CCL8 CCNB1 CCNB2 CCNE1 CCR7 CD14 CD2 CD274 CD2BP2 CD36 CD47 CD68 CDC123 CDC25C CDC42 CDC45 CDC50A CDC6 CDH26 CDH3 CDK2AP1 CDK5RAP1 CDK5RAP2 CDKL3 CDKN3 CEACAM5 CEACAM6 CEBPG CENPE CENPN CEP41 CERS3 CES5A CFAP92 CFB CFLAR CH25H CHAC1 CHAC2 CHCHD6 CHI3L1 CHI3L2 CHRNA9 CHURC1-FNTB CIAPIN1 CISD2 CKAP2L CLCA2 CLCN3 CLDN17 CLDN7 CLEC7A CLIP1 CLIP4 CLN8 CLPX CLSPN CMAS CMKLR2 CNDP2 CNEP1R1 CNFN CNGB1 CNN3 CNNM4 CNST COL16A1 CPA2 CPA4 CPEB4 CPED1 CPM CPNE5 CPPED1 CPT1C CRABP2 CRADD CREBZF CREG1 CREM CRISP3 CRNN CROT CRYL1 CSGALNACT1 CSGALNACT2 CSNK1A1 CSNK1E CSNK2A2 CST7 CSTA CTH CTNNBIP1 CTNND1 CTNS CTPS1 CTSA CTSB CTSC CTSD CTSL CUL2 CUL4B CWH43 CXCL1 CXCL10 CXCL11 CXCL13 CXCL17 CXCL8 CXCL9 CXCR1 CXCR2 CXCR4 CXCR6 CYB5R2 CYBB CYLD CYP2C18 CYP2E1 CYP4F2 CYP4F22 CYP4F8 CYRIB DCTN5 DCUN1D1 DCUN1D3 DDAH2 DDIAS DDX21 DDX3Y DDX52 DDX60 DDX60L DEFB4A DENND2D DENND3 DEPDC1B DERA DERL1 DHCR7 DHFR DHRS4 DHRS4L2 DHRS9 DIO2 DKK4 DLGAP5 DNAJB11 DNAJB4 DNAJB6 DNAJC15 DNAJC3 DNAJC5 DNASE1L2 DNASE1L3 DNHD1 DNMT1 DNPEP DOCK8 DOCK9 DOP1B DPP6 DRC9 DSC2 DTX3L DUOX1 DUOXA1 DUSP14 DUSP16 DUSP18 DYNLL1 E2F6 EAF2 ECHDC1 EEA1 EEF1G EFHC2 EFNA1 EHF EIF1AY EIF2B1 EIF4E EIF4G3 EIF5B EIF6 ELF3 ELF5 ELK3 ELL2 ELOVL1 ELOVL3 ELOVL4 ELOVL5 ELOVL7 EMB ENDOU ENKUR ENTPD7 EPB41L3 EPB41L5 EPG5 EPGN EPHA4 EPHX2 EPHX3 EPN3 EPOP EPS8L1 ERC2 ERCC1 EREG ERGIC2 ERI2 ERMARD ERO1A ERV3-1 ESPL1 ESYT3 ETHE1 EVA1C EXOC3 EYA2 F12 FAAH2 FABP5 FAHD1 FAM110C FAM111B FAM151B FAM193B FAM217B FAM3D FAM43A FAM43B FANCB FARS2 FASTKD1 FAXDC2 FBXO36 FBXO45 FBXO6 FBXW11 FCGR3A FCHO2 FCHSD1 FECH FEM1B FEN1 FETUB FFAR2 FIGNL1 FIRRM FKBP15 FKBP9 FKBPL FLVCR2 FMO2 FOSL1 FOSL2 FPR1 FPR3 FRMPD1 FRY FURIN FUT2 FUT3 FXN FXYD5 FYB1 G6PD GAB1 GABARAP GABPA GABRA4 GALE GALNT6 GART GATB GBA1 GBA2 GBP1 GBP3 GBP4 GBP5 GBP6 GCNT4 GDA GDPD3 GFM1 GFOD2 GFRA1 GGH GID8 GINS3 GJB2 GJB6 GK GLB1L3 GLDN GLT8D2 GLUL GM2A GNA15 GNPNAT1 GOLGA4 GPR137B GPR15LG GPR183 GPR68 GPSM1 GPT2 GPX2 GPX3 GRAMD1C GRAMD2B GRB2 GRHL1 GRSF1 GSDMA GSN GTF2E1 GTF2IRD1 GTF3C6 GTPBP2 GUCY2C GULP1 GZMA GZMB H1-1 H2AX H2BC11 H2BC18 H2BC9 H3C1 H3C3 H4C16 HAL HAPSTR1 HARBI1 HAS3 HAUS7 HBEGF HCAR3 HDAC1 HEATR5A HELZ2 HENMT1 HEPHL1 HERC6 HHLA2 HJURP HK2 HLF HM13 HMGB3 HMGCR HMGN5 HMMR HMOX1 HMOX2 HNRNPA3 HNRNPL HOMER2 HOXB7 HOXD11 HPSE HSD17B2 HSDL2 HSPA13 HSPA4 HSPA4L HSPA5 HTATIP2 HTR3A HYAL4 HYKK HYOU1 ID1 IDE IDH3A IDO1 IER2 IFI16 IFI27 IFI44 IFI44L IFI6 IFIH1 IFIT1 IFIT2 IFIT3 IFIT5 IFITM1 IFITM10 IFNG IFNGR1 IFRD1 IGFBP3 IGFL1 IGSF22 IKBKE IL17A IL17F IL19 IL1B IL1RN IL22RA2 IL23A IL26 IL36A IL36B IL36G IL36RN IL4R IL7R ILRUN INA INHBA INO80C INPP4B INTS13 IPPK IRAK2 IRF7 ISG15 ISG20 ITGAM ITGB5 ITPRID1 IVL JMJD7 JMJD7-PLA2G4B JMY JPT1 JUP KATNB1 KCNJ12 KCNJ15 KCNJ6 KCNK6 KCTD4 KDM5B KDSR KIAA0513 KIAA1217 KIF20B KIF23 KIF2C KLF3 KLHDC8A KLHL12 KLHL21 KLK10 KLK11 KLK13 KLK6 KLK8 KLK9 KLRB1 KNSTRN KPNA2 KREMEN1 KRT16 KRT17 KRT37 KRT6A KRT6B KRT6C KRT7 KRT73 KRT75 KRT78 KRT79 KRTDAP KYNU LAIR2 LAMP2 LAMP3 LARP1 LCE2D LCE3A LCE3C LCE3D LCE3E LCN2 LINS1 LIPA LIPE LIPM LMAN1L LMO7 LNX1 LPXN LRATD1 LRG1 LRP10 LRP11 LRRC20 LRRC4C LRRC61 LRRC8B LRRFIP1 LRTOMT LTF LYAR LYN LYPD5 LYPLA1 LZTR1 MAD2L1 MANF MANSC1 MAOA MAP1LC3A MAP1LC3B MAP3K5 MAP3K8 MAPK14 MAPK3 MAPK6 MAPK8 MAPKAPK3 MAPRE1 MARCHF5 MARCO MAST4 MASTL MBOAT2 MCL1 MCTS1 MCUR1 MDM2 ME1 MEAK7 MECOM MED1 MED23 MED8 MELK MFHAS1 MFSD2B MFSD8 MGST1 MIA2 MID1 MIEN1 MINK1 MINPP1 MIS18BP1 MKNK1 MMP1 MMP12 MMP9 MNMIP1 MOB2 MPHOSPH10 MPHOSPH6 MPI MPP7 MPV17L2 MPZL2 MPZL3 MREG MRPL35 MRPL42 MRPS33 MRS2 MSH3 MSMP MSN MSTO1 MTBP MTF1 MTFR2 MTHFD1L MTMR6 MTO1 MTOR MUCL1 MX1 MX2 MXD1 MYCBPAP MYDGF MYL12B MYO5A MYO5B MYPN MYZAP N4BP1 NAA50 NABP1 NADSYN1 NAMPT NANS NASP NAV3 NCCRP1 NCEH1 NCF2 NCK1 NCOA7 NDC80 NDEL1 NDP NDRG2 NDRG4 NDUFA10 NDUFC1 NDUFC2 NDUFS7 NES NEU2 NFASC NFE2L3 NFKBIA NFKBIZ NFRKB NIPA2 NIPAL2 NLRP10 NLRX1 NOD2 NOP14 NOP56 NPR2 NPR3 NQO1 NRBF2 NRG4 NSF NT5C NT5C3A NUCLEOLIN NUDT4 NUTF2 OAS1 OAS2 OAS3 OASL OCLN OLFM1 OSBP2 OSBPL1A OSMR OTUB2 P2RY11 P4HB PACC1 PADI1 PAEP PAFAH1B1 PALLD PANK1 PAQR5 PARP14 PARP4 PARP9 PARPBP PBX4 PCCB PCDH1 PCID2 PCLAF PCP4L1 PDCD10 PDCD6 PDGFRA PDIA3 PDIA6 PDXK PDZK1IP1 PEBP4 PEDS1-UBE2V1 PELI1 PFKFB2 PGAM2 PGAP2 PGD PGGT1B PGK1 PGLYRP4 PGM2 PHACTR4 PHTF2 PI3 PI4K2A PIGA PIGO PIK3C3 PIM1 PKP3 PLA2G2F PLA2G3 PLA2G4D PLA2G4E PLA2G7 PLAGL2 PLAT PLAUR PLBD1 PLCD1 PLCG1 PLCG2 PLD2 PLEK PLEKHG1 PLGRKT PLIN5 PLK2 PLS1 PLSCR1 PML PNLIPRP3 PNO1 PNP PNPLA1 POF1B POLB POLE2 POLR3G PON2 PPARD PPFIBP2 PPIF PPIG PPIL1 PPP1CB PPP1R14B PPP1R21 PPP2CA PPP2R1B PPP2R2A PPT2 PRDM1 PRDX5 PRELID3B PRKCH PROCR PRORP PRPF38B PRPF40A PRR11 PRR9 PRRC2C PRSS22 PRSS27 PRSS53 PSG2 PSMA4 PSMA6 PSMB10 PSMB5 PSMB7 PSMC5 PSMD1 PSMD14 PSMD2 PSMD3 PTAFR PTGER3 PTPN22 PTPN3 PTPRB PTPRD PTPRE PUSL1 PWWP2A PYDC1 PYGL QSOX1 QTGAL R3HCC1L RAB24 RAB27A RAB29 RAB31 RAB4A RAB5A RAB5IF RAB6A RAB7A RABGGTA RABIF RAC2 RAET1E RAET1G RAET1L RASA4 RASAL1 RASAL2 RASSF1 RASSF5 RBBP6 RBM25 RBM3 RBM47 RBM8A RCAN3 RCBTB2 RCC1 RDH16 REEP4 RELCH REN RER1 RGS1 RGS14 RGS20 RHCG RHEX RIDA RIGI RIOX2 RMDN2 RMND5A RND1 RNF111 RNF139 RNF170 RNF2 RNF222 RNF223 RNF31 RPA1 RPIA RPL10 RPL17 RPL34 RPL37 RPL7A RPL9 RPRD1A RPS4Y1 RPS5 RPS6KA4 RPTN RRBP1 RRM2 RSAD2 RTN4 RTP4 S100A12 S100A2 S100A7 S100A7A S100A8 S100A9 S100P SAA1 SACK1A SACK1D SAMD15 SAMD9 SAMHD1 SAMSN1 SASS6 SBNO2 SCAPER SCD SCLT1 SCLY SCNN1D SCNN1G SCO2 SCYL2 SDHA SDR42E1 SDR9C7 SEC11C SEC14L1 SEC14L2 SEC22C SEC23B SEC61A1 SEL1L SEMA4B SEMA4D SERPINA1 SERPINA3 SERPINA9 SERPINB1 SERPINB13 SERPINB2 SERPINB3 SERPINB4 SERPINB7 SERPINB9 SESN2 SETD9 SF3B3 SFI1 SFT2D2 SFXN5 SGK1 SGK2 SGO1 SGO2 SH2D4A SH3BGRL2 SH3KBP1 SH3PXD2A SHOC1 SHROOM3 SIAH1 SIPA1L2 SLAMF7 SLC11A2 SLC15A1 SLC16A10 SLC16A6 SLC16A7 SLC19A2 SLC19A3 SLC23A2 SLC24A3 SLC25A37 SLC25A44 SLC26A9 SLC27A4 SLC28A3 SLC2A9 SLC35A4 SLC35D4 SLC38A1 SLC39A6 SLC4A11 SLC5A1 SLC6A11 SLC6A14 SLC71A1 SLC7A11 SLC7A5 SLC7A8 SLFN5 SMAD3 SMC1A SMC4 SMIM13 SMOX SMPD1 SMPD3 SMPDL3B SNAP29 SNX13 SNX20 SNX29 SOD2 SOX7 SP110 SPACA4 SPAG17 SPAG5 SPATA22 SPATA6L SPC25 SPECC1L SPG11 SPHK1 SPIDR SPIN4 SPINK5 SPINK6 SPINK7 SPNS2 SPP1 SPRR1A SPRR1B SPRR2A SPRR2B SPRR2D SPRR2E SPRR2F SPRR2G SPRR3 SPRR4 SPTLC2 SRD5A3 SRGN SRP68 SRSF6 SRXN1 SS18 SSC4D SSX1 ST6GALNAC1 STARD10 STARD4 STAT1 STAT2 STAT3 STEAP1B STEAP3 STEAP4 STK4 STN1 STPG1 STRN3 STS STX3 STX4 STXBP6 SUCO SUGCT SUMO3 SUPT7L SURF4 SYK SYTL1 TAGLN3 TANGO6 TBC1D14 TBC1D23 TBC1D32 TBCD TBL1Y TC2N TCAF2 TCEAL9 TCN1 TCP11L2 TDP2 TET2 TEX101 TEX2 TEX264 TFPI TGFA TGM1 TGM3 TGM6 THAP9 THOC6 THRB TIAM1 TIE1 TIFAB TIGAR TINAG TIPIN TLR2 TM4SF1 TM4SF19 TM7SF2 TM9SF4 TMC1 TMC5 TMCC1 TMED5 TMEM123 TMEM125 TMEM165 TMEM171 TMEM185A TMEM218 TMEM237 TMEM33 TMEM40 TMEM45B TMEM63B TMEM86A TMPRSS11D TMPRSS13 TMPRSS4 TMSB4Y TMT1A TMTC3 TNFAIP8 TNFRSF21 TNFSF10 TNIP1 TNIP3 TNPO1 TOMM22 TOP1 TPRG1 TPST2 TPT1 TPX2 TRAF3IP2 TRAK1 TRAM1 TREM1 TREX2 TRIM21 TRIM22 TRIM33 TRIM37 TRIM38 TRIM5 TRIM69 TRIOBP TROAP TRPS1 TRPV3 TSGA10 TSLP TSNAX TSPAN6 TST TTC39A TTC39B TTC39C TTK TWF1 TXNRD1 TYMP TYW1 UACA UBA6 UBE2C UBE2D3 UBE2E2 UBE2F UBE2G1 UBE2H UBE2I UBE2L6 UBE2M UCK2 UEVLD UGCG UGP2 UGT1A7 UGT1A8 ULBP2 ULK3 UNC93A UPP1 USO1 USP18 USP2 USP38 USP6NL UTY VAPA VASN VDAC1 VDAC2 VEGFA VMA21 VMO1 VMP1 VN1R2 VNN1 VRK2 VSIG10L VSNL1 VTI1A VWA3A VWF WARS1 WASL WDFY2 WDR1 WDR45 WDR53 WFDC12 WNT5A WRAP73 WWC1 WWTR1 XAF1 XDH XKRX XPNPEP3 YBX3 YIF1B YIPF2 YOD1 YWHAZ ZC3H12A ZC3H13 ZDHHC1 ZDHHC13 ZDHHC21 ZFAND2A ZFAND6 ZMAT2 ZMPSTE24 ZNF17 ZNF267 ZNF398 ZNF410 ZNF426 ZNF589 ZNF607 ZNF662 ZNF710 ZNF763 ZNF790 ZNF800 ZSCAN31 ZSCAN5A ZSWIM4 ZWILCH
Column: srep22745-s3.xls-c-Unnamed_4
Caption: Supplementary dataset 2

Paper: PMC4792137 (part 2 of 7)
